Paper: PMC10622181 (part 5 of 5)
Source: Rummagene, which extracts columns of genes from supplementary tables. Genes are given as human symbols even where the study used another organism, and not in the table's order.

Column: NIHMS1933889-supplement-7.xlsx-Sheet1-NMD-Sensitive_Transcripts
Genes (1157): ANGEL1, NDC80, CYB5R5, HSD17B10, CLGN, NEU1, CEP43, CHMP6, ARFRP1, PYCR1, TMTC1, DNAJB6, DQX1, ACTR8, IL1R1, ITGA1, GAL3ST1, MACC1, SLC22A17, ACAN, TFR2, JDP2, ALKBH8, GCH1, TMPO, FLVCR1, MCTP2, FPGS, ORC5, WFDC2, RPP40, CTTN, BAG1, TNFRSF10B, TMEM176A, IL17RB, HCST, CRIP3, CLN3, VMAC, PLA2G7, CHST4, DYRK2, COCH, RAPGEF2, SRD5A3, ETV4, DEXI, CMKLR2, UMPS, KHDC1, TXNRD2, ATF3, PSMC1, AIF1, MGAT5B, PSMA6, ASL, ETHE1, PRKCB, MACROD2, BTBD3, METTL17, CPNE5, NFKB1, GBP2, GAS6, MAP7D2, AGMAT, HS6ST2, DNAAF2, MBLAC2, RALGAPA1, IFI35, ATP1A3, CD19, MAN1A1, CEP164, NOBOX, HOXA7, ZBP1, ETV5, VAV3, LAG3, SORD, HEATR5A, SNAI2, MMP9, SIX3, RGS2, PKD2, DLGAP5, F8A1, FUBP1, NAGPA, NAP1L3, SAP30, NEK1, FBXO9, MFSD1, VTI1A, ECHDC2, CYP7B1, ASPRV1, CLEC2B, THBS4, DPP4, LRTOMT, PAQR9, CABLES2, ACADSB, KCTD2, APOL1, RAB34, STEAP1B, GTF2H3, CEACAM21, LFNG, CASK, SAT1, EEPD1, ABHD4, SLC1A4, MED6, ABCC4, ARHGEF17, TMT1B, GNG11, SYNCRIP, PPP1R15A, ANKMY1, LRR1, AMMECR1, BHLHE22, GPX7, CHMP4A, ANP32D, PSMC6, RAB39B, CCPG1, DMKN, GNA15, HAX1, OXTR, CYB5D1, DDR2, GAS1, MPZL3, ABHD3, GBP3, ANKRD34A, LRIF1, HOXB2, ELOVL2, TSC1, KCNA6, SNX18, SIVA1, MTHFD1, PARD3, TMEM198, EPHX2, AK8, SHB, CREBL2, CDCA4, KDM4D, CYS1, SLC35D1, SYNJ2, SURF6, DDTL, CYP2J2, SLC37A1, RAB32, CHMP1B, ATP6V1D, AGFG2, ATF7IP, RAD51D, KCNK1, ASNS, TSPAN12, APOC2, SCLT1, FABP3, ELAC1, DNAJC30, DNAH17, HOXB3, SMG5, RANBP6, ARID1B, DOLK, SLC25A14, PMM2, CKMT1A, IPCEF1, ARFGAP2, UNG, NOL8, TNFRSF11B, IGFBP4, ALDH6A1, MCPH1, CDC42BPA, GPHN, FAM120C, U2SURP, ALKBH1, DPYSL4, NUBPL, CBX5, DNASE1L3, EAPP, TSPAN10, APEX1, E2F1, LPCAT1, APP, BAG5, GRIK2, NRXN2, CD28, S100A4, KRCC1, FFAR2, KRT8, TOP1, CNRIP1, RCOR1, TBX15, PGBD2, CPXM1, MORC4, IQCE, FZD8, NIP7, ERAP2, MSL3, FANCC, RANBP17, MOK, KRT222, TNS1, HOMEZ, GTF3C1, DLG4, AP1AR, WDR74, TRIP11, LBX2, KIAA0586, CD244, CHURC1, PCDH9, SLITRK5, TLCD1, TCP1, NKX3-1, ARNT2, MRPL52, DISP2, INA, ARID5B, IRAK3, EIF4G2, DOCK9, TUBA3D, EPS8, RRP9, AK2, CCDC144A, RIIAD1, CC2D2A, PAQR4, HDAC3, CD96, SERPINH1, GPR15LG, SYNE2, NYNRIN, NCKAP1, PPARD, ABHD11, ITGAL, DENND2A, EMILIN1, MED16, FKRP, GRPEL1, TIMM17A, UAP1L1, NPFF, TBL2, HERPUD1, SLC1A5, G0S2, RBM33, PRDM1, METTL1, NOS2, PLTP, HPS6, SETD3, RRS1, PACSIN1, STEAP1, LRRK2, XPO5, NHEJ1, B4GALT7, MRM1, TOM1L1, RFX7, CCDC43, PGP, DHRS4, PRR19, NPEPL1, FOXN4, SYTL3, BAK1, BLCAP, DUSP1, TOMM40, GPR174, ELMO2, GAB1, DUSP10, MARVELD2, SART1, UBQLN1, CACNA1D, CYP26A1, TIGD2, SIRPA, GCC1, TUBB, DHRS7, UFSP1, KDM3B, APLP1, SLC25A13, ARHGAP24, BCLAF1, ASRGL1, HSPA8, GAL, VSIG10L, MEIS2, STC2, MFGE8, CALM1, SNRPB2, MKLN1, FCRL5, SGMS2, CHAMP1, RNF121, SCARA3, R3HCC1, GPR135, TMEM176B, GPRIN1, KCNN2, FLRT3, TRIAP1, TMEM63C, VIM, SLC3A2, PLOD2, DHRS4L2, POLA1, GPRASP3, CXCL2, CINP, EMG1, JAKMIP1, FNTB, SMG6, SH3RF3, GLT8D2, CUX2, DNAJB2, SUPT16H, CLN6, ELAPOR2, FARS2, MAGOHB, PRKACB, TMEM132A, TRAPPC6A, PEPD, RCBTB2, RIMBP3, BRMS1, FOXD4, ANK1, TNFRSF11A, HOXC12, SLC6A15, PNPLA7, IFT38, SIPA1L1, PXN, FBXL12, C8orf33, DYRK3, ITGA8, MECOM, SLC27A6, AMDHD2, HNF1B, CREBBP, CAMTA2, TUB, RELL2, TNFSF13, SSH1, BMP4, PRMT5, CDKN1A, TOM1, SCARB2, TMEM216, MED20, NOVA2, RORA, LPIN2, CLIP3, ARFGEF2, KCNJ14, TBC1D8B, SLC29A3, UBR5, CLEC2D, PTGR1, GPRASP2, TRMT1L, CRYAB, ITM2B, HIF1A, FOXP1, URM1, CDS2, IER3, VAX1, FNIP2, POMT2, TAPBP, GNG4, PEX39, TMEM165, MAPK8IP2, CENPB, SDC1, ERH, FNIP1, RTKN, MRPS7, NOVA1, SPATA20, PPME1, CSNK2A2, ROPN1L, NEURL2, MFAP3, PLSCR1, SLC16A5, CYB5B, ATL1, AP3S2, CCND1, GALC, IL10, QDPR, PSMD3, NCF2, SLC16A14, GFM1, UTP20, RWDD2B, BBS1, RPP30, FBLN5, DHX29, SRSF8, PCYT2, LGALS3BP, GABPB2, SERPINA1, GFER, BAZ1A, POLE4, KMO, DPM2, CDH22, MSTO1, CRAT, APBB3, HTT, ADCY9, TMEM234, MARVELD1, SPTBN1, PRSS35, MIS18BP1, MGAT2, TAPBPL, GPT2, GIT2, SLC7A11, PPP1R13B, GAS2, SLC38A7, PCK2, CHI3L2, STXBP6, IL6, KIF5A, TUBGCP5, DKK1, FZR1, WTAP, RPS6KA4, SYNRG, TRPV1, SUSD1, B3GNT8, SLC2A5, FAM174B, DLGAP3, NIN, DUSP4, NOP14, LRRIQ3, PRRX1, FUS, ADCY6, TNFSF10, RNF31, BATF2, NEO1, PARP10, SDSL, SETD6, EMP1, SLC38A12, TMEM145, EID2B, IZUMO1, JMJD4, WDR81, BRF1, RCC1, ATF4, HDGFL1, ARHGAP1, NPTX2, PRSS21, IL7R, DHFR, CDKN2C, CNKSR3, STK10, PTGDS, FAM120AOS, TCN2, UBE2Q1, NRP1, SGMS1, PDE3B, PACS2, HLA-DRB3, LINGO1, CTNS, UGGT2, PIH1D2, BAIAP2L2, SLC12A7, FXYD2, PEX6, TSPYL5, PEX5L, PDE4B, PABIR3, ACADS, ATG5, ATG13, HMOX1, RBPMS, BEGAIN, RALGPS2, TNFSF12, HLA-DQB2, PIP4K2C, RGS13, SLC13A3, FAM156B, SNX9, SSTR3, ARHGAP28, DMBT1, RASEF, PILRA, CEP112, INHBE, FKBP9, UTP14A, SMCHD1, STARD8, KRI1, DDX24, ADARB1, SKIL, CDK19, TSR1, UPP1, VMA12, ASCL1, RASSF6, IFRD1, TUBB6, FUT8, DIDO1, PPEF1, DHCR24, PNN, HYAL3, KLC1, C5orf34, KCTD18, RBFOX3, NFIL3, SPINT2, TNFAIP3, TNFRSF1A, PLEKHA4, CCL3, SESN2, C1R, ANTXR1, KCNJ15, SPTLC2, PHF12, CSRP1, INPP5D, STEAP2, NT5C2, CA2, FAM91A1, TRA2A, RMI1, SPRYD7, HRAS, ALDH5A1, ACVR2A, MBD3, SOCS3, MGST1, RASGRP1, THTPA, KIAA0408, VPS18, DNAJC8, PIERCE1, COMMD9, PLA1A, TMEM181, COQ4, SNUPN, SPINK5, GLOD4, POC1A, WDR73, BEX2, AQP3, LNP1, L3MBTL3, PTPRF, RANBP10, PSG9, NDRG2, ITGB4, ITGB5, RPUSD2, GBP1, F8A2, TXNDC11, CHDH, BTBD7, PTPRK, NUMB, TBXAS1, ATP1B1, RNF20, SLC38A10, SLC61A1, OTUD1, PCBD2, HLA-DOA, TRMT61A, STAG1, NEK9, CSNK1G2, AQP11, OSGEP, RTN2, DBNDD1, TNNI3, SDC4, DHX40, ARHGEF2, EGR1, FAIM, SYNJ2BP, TSC22D3, TMX1, IFT46, FGF13, SCAMP5, FUT1, FSTL3, CFAP184, LPCAT2, SPOCD1, RAB3C, DUSP16, VAV1, SLC7A1, RFX2, BMP5, NRN1, CAMK2N2, CTPS2, GLT1D1, THEM4, COL15A1, FEN1, ACADM, NALF1, AHSA1, LRIG1, TPK1, DAPK3, TOR1B, EXOC6B, KCNQ5, SLC9A9, PNMA5, PLD1, CD38, DCAF4, BEX5, GADD45B, MT2A, OAS3, ADCK2, FOXG1, C1orf74, DNAI4, GLMN, IFITM3, FAS, LPAR6, ARHGEF37, TIMD4, JAM2, DAAM2, EPHB1, TRIM14, SMOX, LOC728392, HLA-DRB5, SLC25A21, DLD, RASSF1, TRAF4, UCKL1, NCOA1, RANGAP1, TP53I3, TMEM140, PTPN21, CWC25, SIK3, CACNB2, ABCB6, ASTE1, GLRB, NALF2, ASS1, BRMS1L, COL5A1, SDAD1, ARL6IP1, IL17D, NAP1L2, CRYM, MAX, KCNRG, PLXNB1, URB1, APOLD1, SOBP, DDX28, FLT1, NAA25, DCAF11, GPC4, IPO4, RPL22L1, SH3PXD2B, LRRN2, FKBP15, SPDYC, LTBR, LMBR1, UNC5C, DEPTOR, ACVRL1, ACTA1, OGDHL, TUBA8, FAM3C, DHX9, SAFB2, FNBP1, PIGQ, HYLS1, PSG7, STAT6, CMTM1, HDX, SLC36A1, ZNF334, CTH, PRPF3, TMPRSS3, TNS3, HNRNPM, PYGM, ROBO1, IGFBP3, OSBPL2, RAB9B, ELL2, PRL, SLC16A3, GCLC, BRCC3, PHYHD1, GSTM3, FXN, STARD9, SLC10A2, CFAP263, NOMO2, FAM13A, EMILIN2, CYB561D1, FOXRED1, FRMD6, MTFP1, TSPAN4, PNMT, NSD1, PDE6G, SPIN3, CEBPG, NUDT4, SLC25A46, GAGE2B, MYOD1, FER, IL27RA, WWTR1, LARS2, ISCA2, ANO10, DIS3L, SERINC2, PHGDH, THRA, MAPRE2, ZBTB2, TTC8, TEX261, AGA, UBQLN2, P2RX1, GSTM1, PAX1, TMEM45A, CDC42SE2, EIF6, MUC13, RAB36, GBP4, GSTT1, TNFAIP2, SLC20A1, APC2, ATP6V0D1, CDO1, SFPQ, PELI3, WDR89, SULF1, VRK1, TTPAL, SLC2A6, KCND2, LIPE, CUL4A, DNAJB4, RPTOR, WDR46, SPAG4, POLR3C, CLTB, TGFB1I1, SEL1L, TRIB1, SEZ6L2, REM2, TP53, ITGB8, DGAT2, CCL4, HNF4G, TOR1A, GMPR, NGDN, WSB2, TTF1, LGMN, RPS6KL1, SLIT2, KDELR3, SNTB1, PTP4A2, APH1B, PIGW, ENTREP2, LY6G6D, ST7L, BFSP1, ZNF595, TSPAN7, ABCC9, MAFF, LOX, FERMT2, BTBD6, SLC16A6, ZNF439, BCKDHB, OLFM1, TTC4, RHEB, PCDHGA8, PITPNA, SSBP3, CHAC1, EPB41L5, DDX19A, LRRC56, GOSR2, RGS20, MDM2, DHX37, PPP2R1A, ABCB8, FAABTP, ZFTA, SAP30BP, PPHLN1, ZNF503, FYN, ACOT11, OLIG1, BACE1, SLC23A2, LIPT2, TXNDC16, FCF1, SUGT1, GALNT12, PRKAB1, LRP10, SIRAL1, MBTPS2, LINGO3, NAT10, NR0B1, EIF2B2, BEND4, NPAT, CXXC1, CDCP1, PSMC4, ADM, FAR2, MBLAC1, UTP15, CHORDC1, GADD45A, MRPL1, PAX9, DUSP3, IGFBP2, DOC2A, HAUS7, CHL1, SLC16A9, PSMB9, GBGT1, CAV1, SYT17, PEA15, CHGA, SPRYD4, LRRC3, MDP1, BEX4, HERC5, TTC12, NEUROD1, CTSO, GTF2E1, NT5DC1, ESPNL, LRRC61, SNAP29, B4GALNT1, DDAH2, ZBTB24, TRPV2, UBR7, RAB40B, MYBBP1A, ALDH1L2, FABP5, RPS28, WNT10B, IBA57, KCNC3, NUDT17, KLHDC2, EPDR1, PCSK7, MTG1, DDX19B, CMPK2, ACTR5, GABARAPL1, C1orf53, RDH10, F13A1, NUDT16, GABBR2, LRP11, ACOT1, SNX4, DBN1, MAPK1IP1L, NFATC4, FNDC3B, DBNL, AVEN, ITIH4, DAP3, KEAP1, KHDRBS3, HLA-DMA, JUN, CHRAC1, CHST12, EPB41L4B, TNFRSF21, SLC7A8, DRC4, HSPH1, AIMP2, PTBP1, HEATR3, MOXD1, POM121, PPP3CA, HLA-G, MSX2, EIF2S1, SCAF4, ABCD4, ABCC8, MMP7, MAN2A1, FBXL8, MDGA2, RAB15, PMAIP1, CLCN7, MBNL1, UFSP2, IL20RB, SYNGR4, ATXN7L3B, FBXO33, ACTN1, NTRK2, FNDC1, RNASEH2B, KIAA0753, GEMIN2, KRR1, RTN1, GALNT1, PRLHR, SCN4B, PISD, UGT2B17, CFAP20DC, MAP3K14, GBP5, XBP1, SERPINE1, RABL3, GTF2H4, VAX2, ATG2A, XRRA1, SPEF1, FAT4, ACTA2, SSX2IP, MSRA, FAM107B, CXCL10, F3, MRPL49, NOS3, ACAA1, CASD1, TAP1, MAEA, DLK2, GSC, ACYP2, SURF2, TCL1A, STXBP5, IPO13, GBA1, STS, CTSZ
